Paper: PMC4930768
Gene lists read by software from the paper's tables and supplementary files (Rummagene). Names were converted to human gene symbols, whatever the organism studied; row order is not kept.

Column: 13238_2016_278_MOESM1_ESM.docx-0-Gene
Caption: Supplementary material 1 (DOCX 1319 kb)
Genes (69): ASF1B BIRC5 BLM BRCA1 BUB1 CCNA2 CCNB1 CCNF CDC25B CDC6 CDC7 CDCA5 CDCA7L CDCA8 CDK1 CDK2 CDT1 CENPA CENPE CENPH CENPN CENPW CEP128 CEP70 CHAF1A CHAF1B CKS1B CKS2 CLDN11 CNTRL CXCL13 DBF4 DBF4B E2F8 ESCO2 ESPL1 FANCD2 FANCG FANCL GAS2L3 GINS4 GMNN GTSE1 HJURP IL1R1 KNL1 LMNB1 MAD2L1 MND1 NCAPG NCAPH NDC80 NUSAP1 ORC1 PLK1 PLK4 POLD3 RAD54L RFC3 RFC5 RRM2 SKA1 SMC4 SYNE2 TOP2A TOX TPX2 UBE2C UBE2L6

Column: 13238_2016_278_MOESM1_ESM.docx-1-Gene_Name
Caption: Supplementary material 1 (DOCX 1319 kb)
Genes (540): ABI3 ACSS3 ADA2 ADAM33 ADAMTS18 ADGRG1 AKR1C1 ALKBH2 ALPK1 ALX1 ANGPT2 ANLN ANXA10 ANXA3 APOBEC3B APOL6 ARAP3 ARHGAP11A ARHGAP11B ARHGAP19 ARHGEF6 ARTN ASF1B ASPM ATAD2 ATAD5 AURKA AURKB BARD1 BCHE BIRC5 BLM BMAL2 BMF BORA BRCA1 BRCA2 BRIP1 BTN3A1 BTN3A2 BTN3A3 BUB1 BUB1B C18orf54 C4orf46 C5orf34 C6orf141 CBX2 CC2D2A CCDC138 CCDC15 CCDC152 CCDC18 CCDC34 CCN4 CCNA2 CCNB1 CCNB2 CCNF CDC20 CDC25A CDC25B CDC25C CDC45 CDC6 CDC7 CDCA2 CDCA3 CDCA5 CDCA7 CDCA7L CDCA8 CDH6 CDK1 CDK2 CDKN2C CDKN3 CDT1 CENPA CENPC CENPE CENPF CENPH CENPI CENPK CENPM CENPN CENPO CENPU CENPW CEP128 CEP152 CEP162 CEP55 CEP70 CFAP20DC CHAF1A CHAF1B CHEK1 CHN1 CHTF18 CIP2A CIT CKAP2 CKAP2L CKS1B CKS2 CLDN11 CLDN7 CLSPN CNTRL COL12A1 COL16A1 COL6A3 COL7A1 COL9A2 CORO1A CPAP CPS1 CPXM1 CRACD CRISPLD1 CRISPLD2 CSF1R CTHRC1 CXCL1 CXCL12 CXCL5 CXCL6 CYB5R2 CYYR1 DBF4 DBF4B DCHS1 DCLRE1B DDIAS DDX39A DDX60 DEK DEPDC1 DEPDC1B DHFR DIS3L DKK1 DLG3 DLGAP5 DMC1 DNA2 DNALI1 DNMT1 DOCK10 DOCK11 DPYSL3 DSCC1 DTL DTX3L DUT E2F8 ECT2 EME1 EMILIN2 EMP2 EPCAM ERCC6L ESCO2 ESM1 ESPL1 ETV1 ETV4 EVA1C EXO1 EXOC6 EXOSC8 EZH2 F2RL1 FAIM FAM111A FAM111B FAM161A FAM167A FANCA FANCD2 FANCE FANCG FANCI FBLN1 FBXO4 FBXO5 FEN1 FES FGFR3 FIRRM FKBP5 FOXM1 FUT4 GABRA3 GABRB1 GAL3ST4 GAS2L3 GEM GEN1 GFAP GGT5 GINS1 GINS2 GINS3 GINS4 GIPC3 GLI3 GMNN GNB3 GNG2 GNG4 GPC2 GPC6 GPSM2 GPX7 GREM2 GSDMD GTSE1 GUCY1B1 H1-0 H2AX H2AZ1 HAS2 HASPIN HAUS8 HELLS HENMT1 HGF HHEX HHIPL1 HIC1 HIRIP3 HJURP HMGB1 HMGB2 HMGB3 HMGN2 HMGN3 HMMR HNMT HROB HSPBAP1 HTRA3 IFI35 IGDCC4 IGF2 IL1R1 IMPA2 INAVA INCENP IQGAP3 ITGA10 ITGB3BP ITPR3 ITPRIPL1 KCNJ8 KIAA1755 KIF11 KIF14 KIF15 KIF18A KIF18B KIF20A KIF20B KIF22 KIF23 KIF24 KIF2C KIF4A KIFC1 KISS1 KLHL23 KNL1 KNTC1 KPNA2 LAMA2 LIG1 LIMD2 LIN7A LIN9 LMNB1 LPAR3 LRRC34 LRRC49 LRRC8C LXN MAD2L1 MAOA MAP2K6 MAP3K5 MAPK13 MASTL MATN3 MBNL3 MCM10 MCM2 MCM3 MCM4 MCM5 MCM6 MCM7 MCM8 MCUB MDK ME3 MECOM MELK METTL4 MIS18A MIS18BP1 MKI67 MMS22L MND1 MTBP MTFR2 MXD3 MXRA5 MYBL2 MYO7B MYOZ3 MYRF N4BP2 NASP NCAPD2 NCAPD3 NCAPG NCAPG2 NCAPH NDC1 NDC80 NEIL3 NEK2 NEMP2 NEURL1B NIBAN1 NINL NIPAL4 NLGN1 NLRC5 NMI NOX4 NPTX1 NR2C2AP NR5A2 NRAS NRGN NRM NRP2 NSD2 NUF2 NUP107 NUSAP1 NYNRIN OIP5 ORC1 ORC6 PALM3 PAQR8 PARP12 PARP14 PARP9 PARPBP PASK PATZ1 PBK PCDH18 PCLAF PDE3A PEX5L PGBD1 PHF19 PHGDH PIF1 PIMREG PKIA PKMYT1 PKN3 PLA2G4A PLCL2 PLEKHA4 PLEKHG4B PLK1 PLK4 PLSCR1 POC1A POLA1 POLD3 POLE2 POLQ PPFIA2 PRC1 PRDM16 PRDM8 PRIM1 PROB1 PRPS2 PRR11 PRRT2 PRRX2 PRTFDC1 PRXL2A PSIP1 PSMC3IP PSRC1 PTGES PTN PTTG1 PTX3 RACGAP1 RAD51 RAD51AP1 RAD54B RAD54L RASGRF2 RBBP8 RBL1 RCOR2 REC8 RELN RFC3 RFC4 RFC5 RGS17 RHNO1 RHOU RMI2 RNASEH2A RNF144A RPL22L1 RPL39L RRM1 RRM2 RTKN2 RTTN SACK1D SAMD11 SANBR SAPCD2 SCARA3 SCIN SECTM1 SERP2 SERPINB9 SETD6 SGO1 SGO2 SHCBP1 SHMT1 SKA1 SKA3 SLC12A8 SLC22A3 SLC37A2 SLC43A3 SLC7A11 SLC7A2 SLF1 SLFN11 SLIT2 SMC2 SMC3 SMC4 SOCS2 SOD3 SPAG5 SPC24 SPC25 SPIN4 SPOCK3 SPON2 SSPN ST6GALNAC3 STAT5A STEAP1 STEAP1B STIL STMN1 STON1 SULT1B1 SULT1C4 SUV39H1 SV2A SYNE2 SYT1 TACC3 TBX3 TCF19 TEDC2 TET1 TFAP4 TGFB3 TICRR TIFA TIMELESS TIPIN TK1 TMEM119 TMPO TMSB15A TNFRSF19 TNNT1 TOP2A TOPBP1 TOX TPX2 TRAF1 TRAIP TRANK1 TRIM14 TRIM6 TRIP13 TROAP TSPOAP1 TTK TWIST2 TYMS UBE2C UBE2L6 UBE2T USP1 VASH2 VILL VRK1 WDHD1 WDR62 WDR76 WNT7B XRCC2 ZBED3 ZC3HAV1 ZGRF1 ZNF184 ZNF22 ZNF367 ZNF486 ZNF711 ZNF785 ZWINT

Column: 13238_2016_278_MOESM1_ESM.docx-2-Gene_Name
Caption: Supplementary material 1 (DOCX 1319 kb)
Genes (164): ABAT ACHE ACTC1 ADAMTS1 ADAMTS5 ADM2 ADRA2C AK4 ALS2CL ANGPTL4 ANKRD1 ARPP21 ARRDC4 ASS1 BNIP3 BTG2 CADM2 CCND2 CD36 CDK15 CELF2 CERS1 CFAP263 CFAP70 CLCA2 CLDN1 CLSTN2 CMKLR2 CNNM1 COL11A1 CPA4 CREB5 CRYAB CST1 DNASE1L1 DPP4 DUSP8 DYSF EBI3 EDN1 EEF1A2 EFHD1 EXTL1 FADS3 FBXL16 FBXO2 FRMPD3 GALNT17 GALNT3 GAMT GASK1B GDF6 GJA5 GNG7 GPR155 GPRIN3 GRIA3 H1-2 H2AC6 H2BC12 H2BC21 H3C4 H4C8 HAPLN1 HAS3 HBEGF HK2 HS3ST1 IGFBP3 IGFBP7 IGSF23 IL1RAPL1 IL6 INKA2 IRGQ JAG2 JPH2 KCNC3 KCNK6 KCTD20 KCTD4 KIT KLHL13 KNDC1 KRT18 KRTAP2-3 L1CAM LDB3 LIMS2 LIPG LMCD1 LRRN1 MAMDC2 MAP3K7CL MAP3K9 MFAP5 MMP15 MMP24 MN1 MOK MYOZ2 NDRG1 NF2 NFASC NLRP10 NPAS1 NRG1 NRXN3 NUDT14 NXPH4 P4HA1 P4HA2 PADI1 PCDH10 PCSK1N PDK1 PLAT PNMA2 PPFIA4 PROSER2 PRPS1 PTHLH PTPRB PTPRR PVR QPCTL RAB3A RASSF7 RCAN1 RGS5 RIMS2 RNF128 ROR1 SACK1H SCD5 SELPLG SERINC2 SERPINB7 SERPINE1 SERPINE2 SIRPA SLC1A1 SLC35F3 SORT1 STYK1 SUGCT SVEP1 SYNGR2 TCAF2 TENM2 TGFB2 THBS1 TLL2 TMEM151A TMEM178B TMEM40 TMEM59L TUFT1 TXNIP ULBP2 UNC13A USP2 VAV3 ZNF219
